Paper: PMC9895048
Source: Rummagene, which extracts columns of genes from supplementary tables. Genes are given as human symbols even where the study used another organism, and not in the table's order.

Column: 41419_2022_5406_MOESM11_ESM.xlsx-RNA-SEQ原始数据-Supplementary_Table_4_The_differentially_expressed_mRNA_between_Huh_7-shNC_cells_and_Huh_7-shTET2_cells_detected_by_RNA-sequence
Caption: genes were up-regulated in Huh 7-shTET2 cells compared to Huh 7-shNC cells (Supplementary Table **4**)  Supplementary Table 4
Genes (243): ABHD12B, ABLIM1, ADAMTS2, ADCY10, ADGRE2, ADPRM, AGMO, AKAP12, AKAP5, ANLN, ANXA6, APOL1, AQP10, AQP4, ARPC4, ATF5, ATP2A2, B3GLCT, BCL2A1, BTN1A1, C1R, C5AR1, C5AR2, CACNA2D2, CAMKV, CAPN12, CAPN8, CASP10, CATSPER2, CCDC102A, CCL20, CCNE1, CCNG2, CD44, CD7, CD83, CDC25A, CDC37, CDCA5, CDCA8, CDT1, CEBPB, CEBPG, CELSR1, CENPM, CENPN, CFL1, CHAD, CHAF1A, CHAF1B, CHD1, CHST11, CLCN6, CLN6, CMPK2, CPS1, CREB3, CRLF2, CSPG4, CTH, CXCR4, CYP1A1, CYP2W1, CYP4F12, DDO, DHX9, DNAJC12, DNMBP, DQX1, E2F2, EDN1, EEF1A1, EIF5A, ELL, ELOVL4, EPHB6, EPS8, ERN1, EXO1, FBXO36, FN3KRP, FOS, FOSB, FOSL1, FUT3, FYN, GADD45A, GALR2, GATA3, GCLC, GDF15, GINS3, GIPR, GLI2, GLIS2, GNG12, GNG7, GNRHR, GPC3, GPC4, GPRC5B, GRIK2, GRIN1, GUCA1A, GUCY2C, H2BC21, HASPIN, HMGN2, HNRNPM, HOXD10, HSD17B1, HSD17B7, IFIT1, IGFBP3, IL1R1, IL21R, INHA, IRF7, ISL2, ITGAL, JAK3, JUN, JUND, KCNAB2, KCNK13, KCNT2, KIF7, KLC1, KRT2, LAMB2, LAMB3, LAMC3, LEPR, LMTK3, LOX, LVRN, MCM10, MCM2, MCM6, MED8, MGAT5B, MLX, MMP14, MMP17, MPZ, MRGPRF, MYO5A, NCAM1, NDST1, NEB, NEGR1, NKX6-1, NNMT, NODAL, NOG, NTN1, NTS, OBSCN, ORC1, OVGP1, PARP9, PCNA, PDCD4, PDE4DIP, PDE6A, PDE6C, PDGFA, PDGFB, PER1, PIGM, PIM1, PIP5KL1, PIPOX, PITX2, PLA1A, PNPLA3, PNRC1, POLQ, PPIF, PRAG1, PREX1, PRLR, PRSS27, PRTN3, PSMC3IP, RAB26, RASAL1, RBL1, RFWD3, RGMA, RGS2, RIBC2, RNF43, RRM2, RYR3, SAXO4, SCN9A, SCTR, SEC24B, SETMAR, SGK1, SGPP2, SH2D4A, SH3BP2, SLC16A7, SLC22A15, SLC22A17, SLC35A2, SLC38A11, SLC44A3, SLC7A11, SLIT1, SMG9, SMOC1, SNAI1, SPEG, SPTB, SSTR2, TAT, TFDP1, TGFB2, THBS1, TIPIN, TNK1, TNS1, TOE1, TOMM40, TP53I3, TP73, TPM1, TPSG1, TRIM31, TUBB, UBE2Q1, UBE2V1, UBR7, UPK1B, VDAC1, VIM, VPREB1, WEE1, WNT11, ZNF326
